Paper: PMC7734210
Source: Rummagene, which extracts columns of genes from supplementary tables. Genes are given as human symbols even where the study used another organism, and not in the table's order.

Column: Table_2.xlsx-Control-VS-ROP18_DEGseq_Method-Gene_symbol
Caption: increased expression, respectively ( Figure 2A ). Details of the DEGs are shown in **Supplementary Table S2**  Differentially expressed genes altered by ROP18 of T. gondii RH strain  Click here for additional data file
Genes (579): AANAT ABCA1 ABCA8 ABCB1 ABCB4 ABCC4 ABHD16B ABI3BP ACAN ACSBG1 ACVR1C ADAM12 ADAMTS1 ADAMTS9 ADGRD1 ADGRE1 ADGRG1 ADGRG2 ADGRG6 ADRA1A AFF2 AGFG2 AGTR1 AHNAK AKNA AKR1B10 ALPK3 AMBN AMPD3 ANKRD45 ANKRD62 ANO4 ANPEP ANTXR2 ANXA1 AP1M2 APOBEC3B APOL1 AQP1 ARFGEF3 ARGFX ARHGAP40 ARMC3 ARMH4 ARPC4-TTLL3 ASCL5 ATP5MF-PTCD1 ATP6V0D2 ATP8A2 B3GALT1 B3GAT2 B3GNT9 BCAN BEND4 BTBD8 BTN3A1 BUB1B-PAK6 C11orf42 C11orf87 C11orf96 C1orf216 C21orf140 C3AR1 C4B CABCOCO1 CABP4 CAV1 CCDC116 CCDC180 CCKBR CCL5 CCNP CCR4 CD200 CD200R1 CD38 CD44 CD68 CD84 CDC20B CDH4 CDK3 CEACAM8 CFB CFI CGAS CGB5 CGB7 CHRNA4 CHRNA9 CHRNG CHST4 CHSY3 CIB3 CIMAP1B CLCN4 CLEC18C CLEC7A CLU CLVS2 CNTF CNTN1 CNTN4 COL12A1 COL14A1 COL19A1 COL20A1 COL25A1 COL3A1 COL4A1 COL4A4 COL4A6 COL6A3 COL6A6 COLEC12 CPA2 CPA4 CPAMD8 CPQ CPT1B CR2 CRX CRYAB CSDC2 CTSO CX3CL1 CXCL8 CXorf58 CYB5R2 CYP1A1 CYP1B1 CYP2C18 CYP3A5 CYP4F2 CYP4F22 CYP4F3 CYSRT1 DCAF4L1 DCHS1 DCHS2 DCT DDX60 DEPP1 DGKB DHRS2 DHRS9 DIPK2B DISC1 DLGAP1 DMGDH DNAH3 DNAH5 DPP4 DPPA3 DPYS DRD1 DSC2 DSG3 DYNLT2 EDIL3 EDN2 EDNRA EFEMP1 EGFLAM EGFR EIF4EBP3 ELOVL3 ENDOD1 ENO2 ENPP2 EPCIP ERAS ERMP1 ERVV-1 ETS1 ETV7 FAM110C FAM194C FAM47E-STBD1 FBLN2 FBLN7 FBN1 FBN2 FCAMR FCRLB FGF21 FLT1 FN1 FNDC1 FPGT-TNNI3K FREM2 FRG2B FRMD1 FRY FUT3 FUT5 G0S2 GABRE GALC GALNT12 GALNT5 GALR2 GBP2 GCNT4 GCOM1 GCSAM GDF7 GEM GIMAP8 GNA15 GNLY GOLGA6A GOLGA8O GOLGA8R GP1BB GPC3 GPC5 GPM6B GPNMB GPR3 GPR61 GPR65 GPR82 GPRC5A GPRIN3 GRID2 GRIN3A GSG1L GZMB H1-4 H2AC17 H2AC18 H2AC19 H4C3 HAO2 HAPLN4 HBA2 HECW1 HEG1 HLA-DRB5 HMCN2 HOXA6 HOXB5 HOXD10 HP HPR HPSE HRG HSD3B2 IAPP ICAM4 IDO1 IFI44 IFI44L IFIH1 IFIT1 IFIT2 IFIT3 IGFN1 IGSF1 IGSF3 IL12RB1 IL15 IL17C IL18R1 IL1RAP IL31 IL32 IL6R IL7 INHBA IRF9 IRGM ITGA1 ITGA2 ITGA4 ITGA6 ITGA8 ITGAD ITGB3 KBTBD12 KCNJ13 KCNMA1 KCNN4 KCP KDR KIAA1549L KIT KLHDC7B KLHL6 KRABD5 KRT13 KRT75 KRTAP5-1 KRTAP5-2 LAIR1 LAMA1 LAMA2 LAMA3 LAMA4 LAMB1 LAMB3 LAMB4 LCE1E LCK LDLRAD2 LGALS3 LILRB3 LIME1 LIMS3 LIN28A LIPG LNX1 LOC102724594 LOXL2 LPCAT1 LRFN2 LRP2 LRRC19 LRRC46 LRRK2 LSAMP LTB4R2 LTBP1 LTBP2 LY6K LY75 LYPD5 LYZ MACC1 MACF1 MAGEL2 MANEA MAP2 MASP2 MATN2 MCHR1 MDFI MEP1A MGAM MGAM2 MIP MMP10 MMP13 MOG MOXD1 MRC1 MS4A10 MUCL3 MYBPC3 MYH15 MYO18B MYOF N4BP2L1 NAIP NDRG1 NEB NEBL NEURL3 NFATC2 NIBAN1 NID2 NKAIN3 NLRP1 NLRP12 NOMO1 NPC1L1 NPEPL1 NPFFR2 NPHP3 NPPB NPR2 NPR3 NR4A2 NRCAM NSF NT5E NTRK2 OGN OPRD1 OPRM1 OR2B6 PAG1 PAMR1 PAPPA2 PAQR8 PARM1 PARP12 PCDH11Y PCDHA1 PCDHGA10 PCED1B PCK1 PDE10A PDE3A PDF PDGFRB PEAK3 PEX5L PGBD3 PGCKA1 PHLDA1 PHLDA2 PIEZO2 PIP5K1B PKDREJ PLA2G4B PLA2G4C PLAU PLD1 PLEKHS1 PLGLB1 PLPP5 PLSCR3 PLSCR4 PLVAP PRG2 PRKG2 PROM1 PROS1 PRR5-ARHGAP8 PRSS12 PRSS23 PRSS3 PRSS48 PTGFR PTGR2 PTHLH PTPRB PTPRD PTPRH PTPRK PTPRM PTPRN PTX3 PYY RAG1 RAPGEF3 RAPSN RASD2 RBM14-RBM4 RBM44 RCAN2 REC8 REPS2 RFLNA RFPL4A RHBDL2 RIMS1 RP1L1 RUNX2 RYR2 RYR3 S100P SAPCD1 SARDH SCARA5 SCARF1 SCG2 SCG5 SCIN SCN3A SCN9A SEC14L4 SEMA3C SEMA3D SEMA5B SERPINB8 SERPINE2 SEZ6 SHISA2 SIGLEC6 SLC10A5 SLC17A8 SLC17A9 SLC22A14 SLC27A3 SLC28A2 SLC2A10 SLC35D3 SLC38A8 SLC39A10 SLC39A12 SLC4A4 SLC5A11 SLC5A3 SLC6A1 SLC6A17 SLC7A14 SLC7A3 SLC7A9 SLC8A1 SLFN5 SLIT3 SMN1 SNX31 SORCS1 SORL1 SPARC SPOCK1 SPON1 SPPL2C SRPX SRPX2 ST6GALNAC1 ST8SIA2 STEAP4 STON1-GTF2A1L SULF1 SV2C SVEP1 SYNDIG1L SYT16 SYTL5 TAPBP TAS1R1 TAS2R14 TAS2R20 TCIM TEX11 TFPI2 TGFBR2 TGM4 TGM7 THBD THSD4 TIAM2 TICAM2 TIMD4 TLR7 TLX2 TMEM119 TMEM200A TMEM221 TMEM236 TMEM255B TMEM272 TNC TNFRSF13C TNFRSF25 TNFRSF9 TNFSF11 TNFSF12-TNFSF13 TNFSF13B TNFSF4 TNNI1 TP63 TRIML2 TSGA13 TUNAR TXK UBD UGT3A2 UNC80 URAD UTRN VCAN VENTX VGLL3 VLDLR VMAC VWA5A VXN WFIKKN2 WNK4 WWC3 XKR5 YPEL4 ZBP1 ZBTB16 ZBTB26 ZCCHC12 ZFP2 ZKSCAN7 ZNF347 ZNF454 ZNF492 ZNF80 ZNF844

Column: Table_1.xlsx-Primers-Gene_name
Caption: included as a reference gene. The details of all the primers are shown in **Supplementary Table S1**  The primers used in the qRT-PCR analysis  Click here for additional data file
Genes (17): CD44 EIF4EBP3 ETS1 FGF21 FRMD1 GAPDH IL6R INHBA KCNN4 KRTAP5-2 LRRC46 OR2B6 PCK1 SEZ6 TNC TNFRSF9 WNK4

Column: Table_1.xlsx-Sheet3-Unnamed_4; Table_1.xlsx-Sheet3-Unnamed_7
Caption: included as a reference gene. The details of all the primers are shown in **Supplementary Table S1**  The primers used in the qRT-PCR analysis  Click here for additional data file
Genes (16): CD44 EIF4EBP3 ETS1 FGF21 FRMD1 IL6R INHBA KCNN4 KRTAP5-2 LRRC46 OR2B6 PCK1 SEZ6 TNC TNFRSF9 WNK4
